Paper: PMC9968941 (part 2 of 3)
Source: Rummagene, which extracts columns of genes from supplementary tables. Genes are given as human symbols even where the study used another organism, and not in the table's order.

Column: Table2.XLSX-down_cancer_vs_normal-Gene_Name
Caption: Click here for additional data file
Genes (2075): A1CF, A2M, AADAC, ABCA10, ABCA5, ABCA6, ABCA8, ABCA9, ABCB1, ABCB11, ABCB5, ABCC8, ABCC9, ABCD2, ABCD3, ABCG2, ABCG5, ABCG8, ABHD3, ABHD5, ABI3BP, ACAA2, ACACB, ACADM, ACADS, ACAT1, ACE, ACKR1, ACKR2, ACKR4, ACO2, ACOX1, ACSF2, ACSM1, ACSM5, ACTA2, ACTG2, ACVR1C, ACVRL1, ADA2, ADAM11, ADAM23, ADAM28, ADAM33, ADAMDEC1, ADAMTS1, ADAMTS8, ADAMTSL1, ADAMTSL3, ADAMTSL4, ADCY2, ADCY5, ADCY9, ADCYAP1R1, ADD2, ADGRB3, ADGRD1, ADGRG7, ADGRL2, ADGRL3, ADH1B, ADH1C, ADH6, ADHFE1, ADIPOQ, ADRA2A, ADRB1, ADRB2, ADTRP, AFF3, AGFG2, AGR3, AGTR1, AHCYL2, AHNAK, AHNAK2, AHRR, AIF1, AK5, AKAP12, AKAP19, AKAP5, AKAP6, AKAP7, AKAP9, AKR1B10, AKR1C2, AKT3, ALDH1A1, ALDOB, ALKAL2, ALPI, AMN, AMOTL1, AMPD1, ANGPT1, ANGPTL1, ANGPTL7, ANK2, ANK3, ANKRD33B, ANKRD35, ANKRD40CL, ANKRD65, ANKS1B, ANO10, ANO5, ANPEP, ANTXR2, AOC1, AOC3, AOX1, AP3S2, APBA1, APBB1, APBB1IP, APCDD1L, APLP1, APOA1, APOA4, APOB, APOBEC3A, APOBEC3B, APOBR, APOC3, APPL2, AQP1, AQP11, AQP7, AQP8, AR, ARHGAP10, ARHGAP15, ARHGAP20, ARHGAP25, ARHGAP28, ARHGAP42, ARHGAP44, ARHGEF18, ARHGEF25, ARHGEF26, ARHGEF37, ARHGEF6, ARL14, ARL4D, ARMCX1, ARRB1, ARRDC4, ASAP3, ASB2, ASB5, ASPA, ASPG, ASTN1, ASXL3, ATCAY, ATL1, ATOH1, ATOSA, ATP13A4, ATP1A2, ATP1B2, ATP2A3, ATP2B1, ATP2B4, ATP6V0D2, ATP6V1G2, ATP8A1, ATP8A2, ATP8B1, ATP8B2, ATRNL1, AXDND1, AXL, B2M, B3GALT1, B3GALT4, B3GALT5, B3GNT6, B3GNT7, B3GNT8, B4GALNT2, BAALC, BACH2, BAG2, BANK1, BARX2, BCAR3, BCAS1, BCHE, BCL2, BCL2L15, BDKRB1, BDKRB2, BEND4, BEND5, BEND6, BEST2, BEST4, BEX1, BEX4, BHLHA15, BHLHE41, BHMT2, BIN2, BLK, BMERB1, BMF, BMP2, BMP3, BMP5, BMP6, BMX, BNC2, BOC, BRINP3, BST1, BTBD3, BTC, BTK, BTLA, BTNL3, BTNL8, C11orf86, C14orf132, C16orf54, C16orf89, C17orf78, C1QA, C1QB, C1QC, C1QTNF12, C1QTNF2, C1QTNF3, C1QTNF7, C1orf115, C1orf21, C1orf210, C22orf23, C2orf72, C3orf18, C3orf70, C3orf80, C3orf85, C7, C8orf88, CA1, CA12, CA14, CA2, CA4, CA7, CACNA1A, CACNA1C, CACNA1H, CACNA2D1, CACNA2D3, CACNB1, CACNB2, CADM2, CADM3, CALB2, CALD1, CALY, CAMK2A, CAMK2N1, CAMK4, CAND2, CAP2, CAPN13, CAPN2, CAPN5, CAPN9, CARTPT, CASD1, CASP5, CASP7, CASQ2, CATSPERG, CAV1, CAVIN1, CAVIN2, CBLN2, CBX6, CBX7, CCBE1, CCDC13, CCDC136, CCDC152, CCDC68, CCDC69, CCDC80, CCL11, CCL13, CCL14, CCL15, CCL19, CCL21, CCL23, CCL28, CCL5, CCL8, CCM2L, CCN5, CCNJL, CCNYL1, CCR10, CCR2, CCR7, CD101, CD160, CD163, CD163L1, CD177, CD180, CD19, CD1C, CD1D, CD200R1, CD207, CD209, CD22, CD27, CD300LG, CD302, CD33, CD36, CD37, CD40LG, CD48, CD52, CD69, CD79A, CD79B, CD8A, CD96, CDC14A, CDC50B, CDH19, CDH23, CDHR2, CDHR5, CDIP1, CDKL1, CDKL2, CDKN1A, CDKN2B, CDO1, CDON, CEACAM1, CEACAM20, CEACAM3, CEACAM7, CELF4, CEND1, CES2, CES3, CFD, CFH, CFL2, CFP, CGN, CGRRF1, CHAD, CHD5, CHGA, CHGB, CHI3L2, CHL1, CHODL, CHP1, CHP2, CHRDL1, CHRM2, CHRM4, CHRNA1, CHRNA3, CHRNA7, CHRNB4, CHST15, CHST5, CIART, CIDEC, CILP, CIMAP2, CIPC, CITED2, CKB, CKM, CKMT1B, CLC, CLCA1, CLCA4, CLCN2, CLDN11, CLDN23, CLDN5, CLDN7, CLDN8, CLEC10A, CLEC17A, CLEC3B, CLEC4G, CLEC9A, CLIC2, CLIC5, CLIP3, CLIP4, CLMN, CLMP, CLU, CMA1, CMBL, CMKLR1, CMTM5, CNGA1, CNGA3, CNKSR2, CNN1, CNNM2, CNNM4, CNR1, CNR2, CNRIP1, CNTFR, CNTN1, CNTN2, CNTN3, CNTN4, CNTNAP1, CNTNAP3, COL14A1, COL21A1, COL23A1, COL28A1, COL4A5, COL4A6, COL6A5, COLEC12, CORO2B, CORO6, COX7A1, COXFA4L3, CP, CPA3, CPAMD8, CPB1, CPEB1, CPEB3, CPED1, CPM, CPNE5, CPNE8, CPO, CPQ, CPT1A, CPT2, CPXM2, CR1, CR2, CRABP1, CRACD, CREB3L3, CROT, CRTAC1, CRYAB, CRYBA2, CSF1R, CSF2RB, CSPG4, CSRNP3, CSRP1, CTNNA3, CTNND2, CTSF, CTSG, CTSS, CTSW, CUBN, CWH43, CX3CR1, CXCL12, CXCL13, CYBRD1, CYP26B1, CYP2C18, CYP2D6, CYP3A4, CYP4B1, CYP4F12, CYP4F2, CYRIA, CYS1, CYSLTR1, CYSLTR2, CYTL1, DAAM2, DACT3, DAND5, DAO, DCHS2, DCLK1, DCLK2, DCN, DDR2, DDX60, DEFB1, DEMA1, DENND1C, DENND2A, DENND5B, DERL3, DES, DHDDS, DHRS11, DHRS9, DIP2C, DIRAS1, DISP2, DIXDC1, DLG2, DMD, DMPK, DMRTA1, DNAAF9, DNAI4, DNAJB4, DNAJB5, DNAJC28, DNASE1L3, DNER, DOCK10, DOCK2, DOCK3, DPEP2, DPF3, DPP10, DPP6, DPT, DPY19L2, DPYD, DPYSL3, DRD5, DSC2, DSCAML1, DSEL, DTNA, DUSP1, DUSP26, DYNC1I1, DZIP1, EAF2, EBF1, EBI3, ECE1, ECI2, ECRG4, EDIL3, EDN2, EDN3, EDNRB, EFEMP1, EFHC2, EFHD1, EFNA5, EFS, EHD2, EHHADH, EIF4E3, ELAVL4, ELOVL4, EMCN, EMILIN3, EML1, EMP1, ENAM, ENDOD1, ENHO, ENOX1, ENPEP, ENPP1, ENPP2, ENPP6, ENTPD3, ENTPD5, ENTPD8, ENTREP1, ENTREP2, EPAS1, EPB41L3, EPB41L4A, EPB41L4B, EPHA10, EPHA3, EPHA4, EPHA6, EPHA7, EPHX2, EPM2A, ERLN, ETFDH, ETHE1, ETNK1, EVI2A, EVI2B, EYA2, F13A1, F2RL1, F8, FABP1, FABP2, FABP4, FABP6, FADS6, FAM107A, FAM107B, FAM110B, FAM110D, FAM124A, FAM135B, FAM13B, FAM13C, FAM151A, FAM161B, FAM162A, FAM163B, FAM177B, FAM180A, FAM3D, FAS, FAT4, FAXC, FAXDC2, FBLIM1, FBLN1, FBLN2, FBLN5, FBXL22, FBXL7, FBXO27, FBXO32, FCER1A, FCER2, FCGBP, FCGR2B, FCMR, FCN1, FCRL1, FCRL2, FCRL3, FCRL4, FCRL5, FCRLA, FDCSP, FER1L6, FERMT2, FEV, FEZ1, FFAR4, FGF10, FGF13, FGF2, FGF7, FGF9, FGFBP1, FGFBP2, FGFR1, FGFR2, FGL2, FHL1, FHL5, FIGN, FILIP1, FKBP1B, FKBP5, FLI1, FLNA, FLNC, FLRT1, FLRT2, FLT3, FLVCR2, FMN2, FMO1, FMO2, FMO4, FMO5, FNBP1, FNIP2, FOLR2, FOSB, FOXD3, FOXF1, FOXF2, FOXN3, FOXP2, FRMD1, FRMD3, FRMD4B, FRMPD4, FRRS1L, FSIP2, FUCA1, FXYD1, FXYD3, FXYD6, FYCO1, G6PC1, GAB1, GABARAP, GALNT12, GALNT15, GALNT16, GALNT17, GAP43, GAPT, GAREM2, GAS7, GASK1A, GATA5, GBA3, GBP3, GCG, GCNT2, GCNT3, GCNT4, GCOM1, GCSAML, GDNF, GDPD2, GDPD3, GFI1B, GFRA1, GFRA2, GFRA3, GGT6, GGTA1, GHR, GIMAP1, GIMAP4, GIMAP5, GIMAP6, GIMAP7, GIMAP8, GINM1, GJC1, GLDN, GLI3, GLIPR2, GLOD5, GLP2R, GLTP, GNA11, GNA13, GNAI1, GNAL, GNAO1, GNAZ, GNG11, GNG12, GNG13, GNG2, GNG3, GNG7, GOLM1, GP1BA, GPA33, GPAT3, GPD1L, GPER1, GPIHBP1, GPM6A, GPM6B, GPR146, GPR15, GPR15LG, GPR162, GPR17, GPR171, GPR183, GPR27, GPR34, GPR37L1, GPRASP1, GPRIN2, GPT, GPX3, GRAMD1C, GRAMD2B, GREM2, GRIA3, GRIA4, GRIK2, GRIK3, GRIK5, GRIN2A, GRIN3A, GSN, GSTA1, GSTA2, GSTM1, GSTM2, GSTM5, GUCA2A, GUCA2B, GUCY1A1, GYPC, GZMA, GZMM, H1-2, H3C6, HACD4, HAND1, HAND2, HAPLN1, HBA2, HBB, HCFC2, HCLS1, HDAC9, HDC, HECTD2, HEPACAM2, HERC3, HGD, HHIP, HHLA2, HIF3A, HIGD1A, HK2, HLA-DOB, HLF, HMCN2, HMGCS2, HMOX1, HOXB13, HOXD1, HPGD, HPGDS, HPSE2, HRCT1, HRK, HS3ST6, HSD11B2, HSD17B11, HSD17B2, HSD17B6, HSD3B1, HSD3B2, HSPA2, HSPB2, HSPB3, HSPB6, HSPB7, HSPB8, HTR3A, HTR3E, HTR4, HTR7, HVCN1, ICAM3, IGF1, IGFBP6, IGLL5, IGSF10, IGSF11, IGSF3, IGSF9, IGSF9B, IKZF1, IKZF3, IL10, IL10RA, IL10RB, IL11RA, IL16, IL1R2, IL6R, IL6ST, ILK, IMPA1, INA, INAFM2, INSL5, INSYN1, IP6K3, IQCJ-SCHIP1, IQCN, IQGAP2, IRAG1, IRAG2, IRF4, ISX, ITGA7, ITGA8, ITGAL, ITGB1BP2, ITGB3, ITGB7, ITIH5, ITLN1, ITM2A, ITM2C, ITPKA, ITPKB, ITPR1, ITPRID1, JAKMIP2, JAM2, JAM3, JAML, JAZF1, JCAD, JCHAIN, JPH2, JPH3, JPH4, KANK2, KANK4, KAT2B, KBTBD11, KCNA1, KCNA3, KCNA5, KCNAB1, KCNB1, KCND3, KCNG1, KCNG3, KCNIP3, KCNIP4, KCNJ13, KCNJ5, KCNK10, KCNK2, KCNK3, KCNMA1, KCNMB1, KCNN3, KCNQ5, KCNT2, KCTD12, KCTD9, KIAA0513, KIF13B, KIF1A, KIF5A, KIF5C, KIR2DL4, KIRREL3, KIT, KITLG, KL, KLB, KLF4, KLF8, KLF9, KLHDC1, KLHDC8B, KLHL34, KLHL4, KLHL6, KLK1, KLK15, KLRB1, KRCC1, KRT1, KRT20, KRT24, KRTAP13-2, L1CAM, LAMA1, LANCL3, LARGE1, LAX1, LDB3, LDHD, LDOC1, LEAP2, LEP, LEPR, LGALS2, LGALS3, LGALS4, LGALS9B, LGALS9C, LGI1, LGI4, LGR4, LHFPL4, LIFR, LILRB5, LIMA1, LIMS2, LIPH, LITAF, LMO2, LMO3, LMOD1, LONRF2, LOXL4, LPAR1, LPCAT3, LPP, LRAT, LRCH2, LRFN5, LRRC1, LRRC19, LRRC31, LRRC4B, LRRC4C, LRRC55, LRRC66, LRRC7, LRRC75A, LRRK2, LRRN2, LRRN4CL, LSP1, LTB, LTBP4, LTF, LTK, LUZP2, LVRN, LXN, LY6H, LY86, LY9, LY96, LYNX1, LYPD8, LYVE1, MAB21L1, MAB21L2, MAB21L3, MACIR, MADCAM1, MAF, MAGEH1, MAGI2, MAGI3, MAL, MALL, MAMDC2, MAN1A1, MAN1C1, MAOA, MAOB, MAP1A, MAP1B, MAP2, MAP4K1, MAP6, MAP9, MAPK10, MAPK4, MAPT, MARCHF8, MARCKS, MARCO, MARVELD3, MASP1, MATK, MATN2, MB, MCOLN2, MDGA1, MEF2C, MEGF10, MEI1, MEIS1, MEIS2, MEOX1, MEOX2, MEP1A, MEP1B, MESP2, METTL24, MFAP4, MFAP5, MFSD6L, MGAM, MGAT4A, MGLL, MGP, MICAL2, MICU3, MIDEAS, MIER1, MIER3, MIPOL1, MITF, MIXL1, MMP28, MMRN1, MOB3B, MOCS1, MOGAT2, MORN5, MPC1, MPDZ, MPEG1, MPND, MPP2, MPPE1, MPPED2, MPZ, MRC1, MRGPRF, MRO, MS4A1, MS4A10, MS4A12, MS4A2, MS4A4A, MS4A6A, MS4A7, MS4A8, MSRB3, MT1E, MT1F, MT1G, MT1H, MT1M, MT1X, MT2A, MTARC2, MTM1, MUC12, MUC4, MUSK, MXD1, MXI1, MXRA7, MYCT1, MYH11, MYH15, MYL9, MYLK, MYO15B, MYO1A, MYO1D, MYOC, MYOCD, MYOM1, MYORG, MYOT, MYPN, MYZAP, MZB1, NAAA, NAALAD2, NAALADL1, NACAD, NAP1L2, NAP1L3, NAT1, NAT2, NAT8, NBEA, NBEAL1, NBPF1, NCAM1, NCAM2, NCF1, NCKAP1L, NCS1, NDN, NDNF, NDRG1, NDRG2, NDRG4, NECAB1, NECTIN3, NEDD4L, NEFH, NEFL, NEFM, NEGR1, NEO1, NEU4, NEURL1, NEURL1B, NEUROD1, NEXMIF, NEXN, NFASC, NGB, NGFR, NHERF4, NHSL2, NIBAN1, NIBAN3, NIPAL1, NIPAL4, NKX2-3, NKX3-2, NLGN1, NLGN3, NLGN4X, NNAT, NOS1, NOVA1, NPAS3, NPR1, NPR3, NPTX1, NPTXR, NPY, NPY1R, NPY2R, NR1H4, NR3C1, NR3C2, NR4A3, NR5A2, NRAP, NRG1, NRG2, NRG4, NRP2, NRXN1, NRXN2, NSG1, NSG2, NTN1, NTNG1, NTRK3, NTSR1, NUDT10, NUDT11, NUGGC, NWD2, NXPE1, NXPE2, NXPE4, NXPH3, NYAP1, OASL, OCEL1, OGN, OLFM1, OLFML1, OLFML2A, OLFML3, OMD, OPN3, OR51E2, OSBPL1A, OSR1, OTC, OTOP2, OTOP3, OTUD7A, P2RX1, P2RX2, P2RX4, P2RY1, P2RY10, P2RY12, P2RY13, P2RY14, P2RY4, P2RY8, P3H2, PABPC5, PACSIN1, PACSIN2, PADI2, PAFAH2, PAG1, PAK3, PALLD, PALM, PALM2AKAP2, PAMR1, PAPPA2, PAPSS2, PAQR5, PAQR8, PARM1, PAX5, PBLD, PBX1, PBXIP1, PCDH10, PCDH7, PCDH9, PCDHB4, PCDHGB7, PCDHGC3, PCK1, PCOLCE2, PCP4, PCP4L1, PCSK2, PCSK5, PCSK7, PDCD4, PDE1A, PDE1B, PDE1C, PDE2A, PDE3A, PDE4C, PDE4D, PDE5A, PDE6A, PDE6G, PDE7B, PDE8A, PDE9A, PDGFD, PDGFRA, PDK4, PDLIM2, PDLIM3, PDLIM7, PDZD4, PDZK1, PDZRN3, PDZRN4, PEG3, PELI2, PENK, PER1, PER3, PEX11A, PEX26, PGCKA1, PGM1, PGM5, PGR, PHGR1, PHLDB2, PHLPP2, PHOX2B, PHYHD1, PHYHIP, PI15, PI16, PIANP, PID1, PIGR, PIGZ, PIK3CD, PIK3CG, PINK1, PINLYP, PIP5K1B, PIRT, PITPNM3, PJA2, PKHD1L1, PKIB, PKNOX2, PLA2G10, PLA2G2C, PLA2G2D, PLA2G5, PLAAT2, PLAAT5, PLAC8, PLAC9, PLCD1, PLCD3, PLCD4, PLCE1, PLCG2, PLCL1, PLCL2, PLCXD3, PLD1, PLD4, PLEKHG4B, PLEKHO1, PLIN1, PLIN4, PLN, PLP1, PLPP1, PLPP3, PLPP7, PLS1, PLSCR4, PLXNA2, PMP2, PMP22, PNCK, PNLIPRP2, PNMA1, PNMA8A, PNMA8B, PNOC, PODN, POLD4, POPDC1, POPDC2, POU2AF1, POU2F2, PPARGC1A, PPARGC1B, PPP1R12B, PPP1R14A, PPP1R14D, PPP1R16B, PPP1R1A, PPP1R36, PPP1R3C, PPP2R2B, PPP2R3A, PRDM6, PRDX6, PRELP, PREX2, PRICKLE2, PRIMA1, PRKAA2, PRKACB, PRKAR2B, PRKCB, PRKG1, PRKG2, PRKN, PRND, PRNP, PROB1, PROM2, PRPH, PRPH2, PRR33, PRR5L, PRRG3, PRRT1, PRSS36, PRUNE2, PRX, PSD, PTCHD1, PTGDR, PTGDR2, PTGDS, PTGER3, PTGER4, PTGFR, PTGIS, PTGR1, PTGS1, PTH1R, PTK2B, PTN, PTP4A1, PTPN21, PTPRC, PTPRH, PTPRN, PTPRR, PTPRZ1, PTX3, PXMP2, PYGM, PYGO1, PYY, RAB23, RAB27A, RAB30, RAB37, RAB39B, RAB3C, RAB6B, RAB9B, RADIL, RAI2, RAP1A, RARRES2, RASD2, RASGEF1C, RASGRP2, RASGRP4, RASL12, RASSF2, RASSF6, RASSF8, RAVER2, RBFOX3, RBKS, RBM20, RBM24, RBM47, RBMS3, RBPMS2, RCAN1, RCAN2, RCSD1, RDH5, RECK, REEP1, REEP2, RELL1, RELN, REP15, RERG, RERGL, RETNLB, RETREG1, RETSAT, RFX6, RGL1, RGMA, RGS13, RGS18, RGS2, RGS5, RGS9, RHBDL2, RHEX, RHOF, RHOH, RHOJ, RHOU, RIC3, RILP, RIMKLA, RIMKLB, RIMS3, RIMS4, RIOK3, RIPOR2, RMDN2, RNASE1, RNASEL, RND2, RNF112, RNF125, RNF150, RNF152, RNF180, ROR1, ROR2, ROS1, RPL10L, RPRM, RPS6KA5, RPS6KA6, RSAD2, RSPO2, RSPO3, RTL5, RTN1, RUNDC3B, RUNX1T1, RXRG, RYR1, RYR3, S100B, S1PR1, SALL2, SAMD13, SAMD4A, SAMD9, SASH3, SCARA3, SCARA5, SCG2, SCG3, SCGB2A1, SCGN, SCHIP1, SCIMP, SCIN, SCN11A, SCN1B, SCN2B, SCN3A, SCN3B, SCN4A, SCN4B, SCN7A, SCN9A, SCNN1B, SCNN1G, SCP2, SCRG1, SCUBE1, SCUBE2, SDCBP2, SDHD, SDK1, SEC14L5, SECISBP2L, SECTM1, SELENBP1, SELENOP, SELL, SEMA3D, SEMA3E, SEMA3G, SEMA4G, SEMA6A, SEMA6D, SEPTIN6, SERPINA9, SERTAD4, SESN2, SETBP1, SEZ6L, SFRP1, SFRP2, SFRP5, SFTPA2, SGCA, SGCE, SGCG, SGK1, SGK2, SGSM1, SH2D1B, SH2D6, SH2D7, SH3BGR, SH3BGRL, SH3GL2, SHC4, SHE, SHISA3, SHISAL1, SI, SIAE, SIGLEC1, SIGLEC11, SIGLEC6, SIGLEC8, SIPA1L2, SLA2, SLAMF1, SLAMF7, SLC10A2, SLC13A1, SLC13A2, SLC14A2, SLC15A1, SLC15A2, SLC16A9, SLC17A4, SLC17A7, SLC17A8, SLC18A2, SLC1A1, SLC20A1, SLC22A17, SLC22A23, SLC22A4, SLC22A5, SLC23A1, SLC23A3, SLC25A20, SLC25A23, SLC25A34, SLC25A42, SLC26A2, SLC26A3, SLC27A6, SLC28A1, SLC28A2, SLC2A13, SLC2A2, SLC2A4, SLC2A5, SLC30A10, SLC30A4, SLC31A2, SLC35D1, SLC35F1, SLC35G1, SLC36A1, SLC37A2, SLC38A4, SLC39A5, SLC3A1, SLC41A2, SLC44A4, SLC46A1, SLC46A3, SLC47A1, SLC49A3, SLC4A10, SLC4A4, SLC51A, SLC51B, SLC52A1, SLC5A11, SLC5A12, SLC5A7, SLC60A1, SLC6A19, SLC6A9, SLC7A14, SLC7A9, SLC8A1, SLC8A2, SLC9A1, SLC9A2, SLC9A3, SLC9A9, SLCO2A1, SLCO4C1, SLIT2, SLIT3, SLITRK3, SLITRK5, SLMAP, SMCHD1, SMIM10, SMIM10L2B, SMIM14, SMIM31, SMIM32, SMPD1, SMPD3, SMPDL3A, SMPX, SMTN, SMYD1, SNAP25, SNAP91, SNCA, SNCG, SNX24, SOBP, SOCS2, SOCS6, SORBS1, SORBS2, SORCS1, SOS2, SOSTDC1, SOWAHA, SOWAHB, SOX15, SOX17, SOX5, SP140, SPARCL1, SPART, SPECC1, SPECC1L, SPEG, SPIB, SPINK2, SPINK5, SPMIP10, SPMIP4, SPOCK3, SPON1, SPPL2A, SPTBN4, SPTLC3, SQOR, SRI, SRL, SRPX, SSBP2, SSC5D, SSPN, SST, SSTR1, SSTR2, ST3GAL4, ST6GALNAC1, ST6GALNAC3, ST6GALNAC6, ST8SIA1, ST8SIA6, STAB1, STAB2, STAC, STAP1, STARD9, STBD1, STIM1, STK17B, STK32A, STK32B, STMN2, STMN4, STOM, STON1, STOX2, STPG1, STUM, STX12, STXBP5L, STYK1, SUCLG2, SUGCT, SULT1A1, SULT1A2, SULT1B1, SULT2A1, SULT4A1, SUSD2, SUSD5, SV2B, SVEP1, SVIL, SVOPL, SYN2, SYNC, SYNE1, SYNE3, SYNGR1, SYNM, SYNPO, SYNPO2, SYP, SYPL2, SYT11, SYT4, SYT5, SYTL2, TACR1, TACR2, TAGAP, TAGLN, TAGLN3, TAL1, TASL, TAX1BP3, TBC1D1, TBC1D9, TBX10, TCEA3, TCEAL2, TCEAL3, TCEAL7, TCF21, TCF7L1, TCL1A, TCN2, TCP11L1, TDP2, TEF, TEK, TENM1, TENM2, TENT5A, TENT5B, TENT5C, TESK2, TESPA1, TEX11, TFCP2L1, TGFB1I1, TGFBR3, THBS4, THEMIS, THRB, THSD7A, TIAM1, TIFAB, TIMD4, TINAG, TIPE2, TIPE3, TJP3, TLCD2, TLCD4, TLL1, TLR10, TLR3, TLR7, TM6SF2, TMCC3, TMEFF2, TMEM100, TMEM108, TMEM130, TMEM132B, TMEM140, TMEM151B, TMEM156, TMEM171, TMEM179, TMEM200B, TMEM220, TMEM236, TMEM238L, TMEM25, TMEM253, TMEM255A, TMEM273, TMEM35A, TMEM37, TMEM45B, TMEM47, TMEM54, TMEM59, TMEM59L, TMEM61, TMEM63C, TMEM72, TMEM82, TMIGD1, TMIGD2, TMIGD3, TMOD1, TMOD2, TMPRSS2, TMT1A, TMTC1, TNFRSF11A, TNFRSF13B, TNFRSF13C, TNFRSF17, TNFSF10, TNFSF12, TNFSF8, TNS1, TNS2, TNXB, TOM1L2, TOX, TP53I3, TP53INP1, TP53INP2, TPH1, TPM1, TPM2, TPO, TPSAB1, TPSB2, TPSD1, TPSG1, TRABD2B, TRAK2, TRANK1, TRARG1, TRAT1, TREH, TRHDE, TRIM36, TRIM40, TRIM58, TRIM9, TRPA1, TRPC1, TRPC6, TRPM6, TRPV3, TSC22D3, TSHZ1, TSHZ3, TSLP, TSPAN1, TSPAN11, TSPAN18, TSPAN2, TSPAN7, TSPYL5, TST, TTC22, TTC28, TTLL6, TTLL7, TUB, TUBA1A, TUBAL3, TUBB2A, TUBB2B, TUBB4A, TUBB6, TUSC3, TWIST2, TXLNB, TXNIP, TYRP1, UBE2QL1, UCHL1, UCN3, UGDH, UGP2, UGT1A1, UGT1A10, UGT1A8, UGT2A3, UGT2B15, UGT2B17, UNC5C, UNC5D, URAD, USP2, USP51, UST, VAMP2, VAT1L, VCL, VDR, VEGFD, VILL, VIP, VIPR1, VIPR2, VIT, VLDLR, VPREB3, VPS35L, VPS4B, VSIG2, VSIG4, VSIR, VSTM2A, VSTM4, VWA3B, VWA5A, WAS, WASHC2C, WASL, WDFY4, WDR17, WDR7, WFDC1, WNT2B, WNT9A, WSCD1, WSCD2, WWTR1, XCR1, XDH, XKR4, XPNPEP2, YPEL4, ZBTB16, ZBTB7B, ZBTB7C, ZC3H12C, ZCCHC24, ZDBF2, ZDHHC15, ZEB1, ZEB2, ZER1, ZFHX4, ZFPM2, ZFYVE28, ZG16, ZIK1, ZNF132, ZNF135, ZNF229, ZNF304, ZNF385B, ZNF385D, ZNF415, ZNF418, ZNF471, ZNF491, ZNF536, ZNF540, ZNF568, ZNF575, ZNF582, ZNF626, ZNF667, ZNF671, ZNF677, ZNF726, ZNF772, ZNF829, ZNF831, ZNF835, ZSCAN18, ZSWIM6, ZZEF1

Column: Table1.XLSX-Sheet1-Gene_Symbol
Caption: Click here for additional data file
Genes (252): ABCC3, ABCG2, ACACA, ACAD8, ACO2, ACTG1, ACTN4, ADAM10, ADH1A, ADRB3, ADSL, ALDH3A2, ALDH3B1, ANXA11, AQP1, AQP4, AREG, ARNT, ASPA, ATG5, ATP5PD, AURKA, AVP, BACH2, BBC3, BCL2A1, BCR, BGLAP, BMP4, BRAF, BSG, C3, C5, C5AR1, CACNA1A, CACNA2D1, CAMK4, CAMKK2, CANX, CAPN2, CCL11, CCR5, CCR7, CD274, CD28, CD38, CD46, CDC25C, CDKN2B, CFAP410, CHCHD2, CIITA, CLIC1, CPQ, CUL1, CUL3, CX3CR1, CXCL16, CXCL2, CXCR1, CYB5A, CYP19A1, CYP20A1, CYP21A2, CYP4F2, DGKQ, DHFR, DMPK, DNAJC13, DNM2, DUOX1, DUSP19, DYNC1H1, DYRK1A, EEF2, EIF2AK4, ENC1, ENDOG, EPHA4, ESR2, FAAH, FABP1, FADD, FAM120A, FANCD2, FCGR3A, FECH, FH, FIG4, FIS1, FMO4, FOXJ1, FRZB, FYN, GAA, GADD45B, GADD45G, GDF15, GIGYF2, GLA, GLT8D1, GPX5, GPX8, GRIN1, GRM1, H3C14, HAMP, HAO1, HDAC2, HDAC9, HK1, HPRT1, HPSE, HPX, HRH2, HSPG2, IFNAR1, IGF2BP2, IKBKG, IL11, IL12B, IL16, IL1RAPL2, IL33, IL6R, ISG15, ITGA2, ITGB3, JAZF1, KCNE2, KCNT1, KIAA0319L, KIT, KL, KLRK1, LANCL1, LBR, LCAT, LIN28B, LYRM4, MAP3K1, MAP3K11, MAPK12, MAPK13, MAPK8IP1, MAPKAPK5, MECOM, MGMT, MKI67, MMD, MMP8, MRAP, MRPS34, MT-CO3, MTA1, MTTP, MUC1, MUC5AC, NCF4, NDUFA13, NEDD8, NEFL, NEK1, NFU1, NOD2, NOSIP, OSM, OTC, OXTR, PDE4A, PDGFB, PEPD, PEX5, PFKM, PGAM5, PHYH, PIK3C3, PIK3R2, PKD1, PKP2, PLD1, POU5F1, PPP5C, PRDM10, PRKCG, PTPA, PTPRC, PYCR1, PYCR2, RAG2, RARA, RBP4, ROCK1, RPTOR, RTN4, RYR3, SCN4B, SDC1, SELENOK, SELENOP, SELENOT, SET, SFTPB, SFXN4, SIAH1, SIRT6, SLC25A1, SLC40A1, SLC4A1, SLC7A1, SLC7A11, SLC8A1, SMPD1, SORCS2, SORD, SORL1, SPARC, SUMO1, TACO1, TALDO1, TARS2, TAT, TCF7L2, TEK, TFEB, TLR5, TLR6, TLR7, TLR8, TNFRSF10A, TNFRSF11B, TNFSF4, TNIP1, TOP1, TP53INP1, TPPP3, TTPA, UBE2D2, UBQLN4, UCN, UCN2, UTRN, VASP, VDR, VEGFC, VIPR1, VNN1, VTN, WRN, YAP1, YBX1, ZFAND1

Column: Table1.XLSX-Sheet1-Gene_Symbol_1
Caption: Click here for additional data file
Genes (268): ABCA1, ABCC2, ABCC8, ACOX2, ADRB1, AGRN, AHR, AKAP9, ALOX12, ALOX15, ANGPT2, AOX1, APC, AR, ASL, ATR, ATXN1, B2M, BACH1, BAG3, BCL2L11, BCL6, BDKRB2, BLK, BLOC1S1, BRCA2, C4A, CALB2, CAMK2G, CAPN3, CASP4, CCK, CCNB1, CCNF, CD34, CD55, CD69, CD86, CDH2, CDH5, CDK4, CDK6, CFH, CFI, CHEK1, CHGA, CHMP2B, COA8, COX15, CR1, CSK, CTSG, CTTN, CXCL9, CYC1, CYP11A1, CYP17A1, CYP2C8, CYP3A5, DAXX, DDAH1, DDC, DECR1, DEPDC5, DES, DIABLO, DNAH8, DNAJB1, DSP, DYSF, EDNRB, ELAVL1, EPHX2, EPX, ERBB2, ERCC8, ERO1A, EZH2, F5, F8, FASN, FCGR2B, FGF7, FKBP1B, FKBP5, FMO2, FMR1, FOXM1, FOXO4, FTH1, FTL, GADD45A, GAL, GFER, GH1, GLE1, GLO1, GLS, GLS2, GP1BA, GRIN2A, GSN, GSTM4, GSTM5, GYG1, GZMB, H2BC21, HBEGF, HERPUD1, HK2, HLA-A, HNF1A, HNF4A, HRH1, HSPA14, HSPA6, HYOU1, IGF2BP1, IL23A, IL2RA, IL2RB, IL3, INSR, IRF5, ITIH4, JAK1, JUNB, KRT18, LAMP1, LCK, LGALS1, LGALS3, LPA, LPL, LRPPRC, MAP3K7, MAPK7, MCU, MDH1, MDH2, MICB, MLYCD, MME, MMP14, MMP7, MSH2, MSN, MSR1, MSRB3, MT-ND6, MUTYH, MYD88, MYH6, MYLK, NCAM1, NDRG1, NDUFA1, NDUFA10, NDUFA9, NDUFS6, NDUFS7, NEIL1, NES, NME1, NOSTRIN, NQO2, NR1H2, NR1H4, NR2C2, NRAS, NTF4, ODC1, PDGFRB, PDIA3, PDK1, PDLIM4, PEX11B, PF4, PGK1, PIGA, PIK3C2A, PKM, PLAUR, PLCB1, PLG, PML, PNKP, PPARD, PPIA, PPIG, PPOX, PPP3CA, PRKCZ, PRKD2, PRPH, PSIP1, PTGIS, PTPN3, PTX3, PYGM, RAB5A, RAD51, RCAN1, RETN, RHOD, RNASE3, RORA, RPA1, RRM2B, RUNX2, SCARA3, SCARB1, SCGB1A1, SCO2, SCP2, SELL, SENP3, SERPINF1, SERPINH1, SFTPD, SLC11A2, SLC18A2, SLC19A3, SLC25A27, SLC2A4, SMAD2, SNCB, SOCS1, SOX2, SPR, SREBF1, STAT4, STIP1, STK24, STK4, SULT1A3, SUMO2, TACR1, TAF15, TBK1, TGFA, TIMP2, TMEM161A, TNFRSF10B, TNFSF11, TP73, TPI1, TPK1, TPM1, TPT1, TRAF2, TRPA1, TRPV4, TYRP1, UBC, UBQLN1, UBQLN2, UNC13A, UNG, VAPB, VCL, VHL, VKORC1L1, VPS13C, XRCC1, XRCC5, XRCC6, ZC3H12A

Column: Table1.XLSX-Sheet1-Gene_Symbol_2
Caption: Click here for additional data file
Genes (267): ABCB1, ABCC1, ACE2, ACSL4, ACTA1, ACTB, ACTN2, ADA, ADAM17, ADAMTS13, ADCY10, ADPRS, AHSP, AIF1, AKT2, ALAD, ALDH1A1, ALDH3A1, ALDH9A1, ANGPT1, ANK2, ANXA2, APAF1, APOB, ARG2, ATF2, ATF3, ATXN3, BAD, BECN1, BIRC5, BMP2, BRF2, BTD, C4B, CALB1, CALM2, CAMP, CASP2, CBS, CCL4, CCN2, CCNA2, CCR6, CCS, CD4, CD79A, CD80, CDH1, CDK1, CDKN1B, CEBPB, CFLAR, CFTR, CHCHD10, CHKA, CHUK, CLEC4A, CNTF, COQ2, COX6B1, CPOX, CR2, CSF2, CST3, CTSB, CXCL1, CXCL10, CXCR3, CXCR4, CYP27A1, CYP2A6, CYP2B6, DDAH2, DHCR24, DLG4, DMD, DNASE1, DRD1, DRD3, DRD4, DSPP, DYNLL1, E2F1, ECE1, EDNRA, EIF2AK1, EIF2B3, EIF2B4, EIF4EBP1, EIF4G1, ELK1, ELN, ENO2, EP300, EPAS1, EPRS1, ERBB4, FCGR2A, FCGR3B, FDXR, FGF1, FKRP, FLT1, FMO1, FOXP3, GAD1, GAP43, GCLM, GFM2, GHRL, GJA1, GLUD1, GRB2, GRIA1, GRIN2B, GRM5, GRN, GSS, GSTA2, H2AX, HBA1, HDAC1, HGF, HLA-B, HMGCL, HMGCR, HSD17B10, HSP90AB1, HSPA1B, HSPB2, IDO1, IFNA1, IFNB1, IGF1R, IGF2, IKBKB, IL15, IL5, IRAK1, IRF1, IRS1, ISCU, ITGAL, ITGB2, KCNE1, KCNJ2, KCNMA1, KCNQ1, KIF1B, KLF2, KLF4, KRT8, LCN2, LONP1, LPO, LTA, LTF, LYN, MAP2K6, MAP2K7, MAPK11, MATR3, MBL2, MBP, MCL1, MFN2, MMP13, MMP3, MRPL44, MRPS14, MT-ND3, MT-ND4, MT3, MTFMT, MTR, MYO9A, NAMPT, NAT2, NDUFA6, NDUFB9, NDUFS1, NDUFS2, NDUFS8, NGFR, NLRP1, NLRP3, NOL3, NRF1, NRG1, NTF3, NTHL1, NTRK1, NTRK2, NTS, OPRD1, OPTN, OXA1L, PCNA, PDCD1, PDGFRL, PDIA2, PDYN, PECAM1, PENK, PEX12, PFN1, PIK3CB, PKLR, PLA2G2A, PLA2G4A, PLAT, PLCG1, PPP1R15A, PRKAB1, PSEN2, PTPN1, PTS, PVALB, QDPR, RAF1, RB1, RELA, RNF112, RPS6KA5, RPS6KB1, RXRA, S100A9, SCO1, SDHAF2, SESN1, SETD2, SETX, SGK1, SIL1, SLC17A5, SLC1A1, SLC6A2, SLPI, SMAD4, SMARCA4, SOCS3, SRF, SRXN1, STK11, STK25, STK39, STUB1, SYP, TBP, TGM2, THBS1, TIA1, TJP1, TLR3, TLR9, TNFAIP3, TNFSF10, TRAP1, TRIM21, TSC1, TUBA1B, TYK2, TYMP, UCP1, VIM, XIAP
